Paper: PMC12541681
Gene lists read by software from the paper's tables and supplementary files (Rummagene). Names were converted to human gene symbols, whatever the organism studied; row order is not kept.

Column: HED-47-3141-s001.xlsx-Supplementary_Table_1-Unnamed_1
Genes (7): ACTA2, ACTB, EGFR, EPCAM, FAP, MET, PDGFRA
